Source: Rummagene, which extracts columns of genes from supplementary tables. Genes are given as human symbols even where the study used another organism, and not in the table's order.

Genes (6): NF1, RET, SDHA, SDHB, SDHD, VHL
Column: pone.0121361.s005.docx-0-Gene_mutated
Caption: to 23 patients in the present series were scored as malignant by ≥4 observers (**S1 Table**)  Apparently benign tumors classified as malignant according to the vascular pattern.Score attributed by each of the 6 observers: benign (B+), probably benign (B-), probably malignant (M-) and malignant (M+). F-U (Follow-up).(DOCX)  Click here for additional data file

Paper: PMC4368716
